Paper: PMC6879806 (part 2 of 3)
Source: Rummagene, which extracts columns of genes from supplementary tables. Genes are given as human symbols even where the study used another organism, and not in the table's order.

Column: NIHMS1527720-supplement-Sup_Table_6.xlsx-DENV-2_vs_pan-DENV_Screens-CRISPR_DENV-2_screen_Marceau_et_al_2016
Caption: (FLR). The screen results were consistent and reproducible across DENV serotypes and ZIKV strains (**Supplementary Table 6**)
Genes (49): ACADSB, ASCC2, ASCC3, CAMTA1, CHL1, CILP, DAG1, DDOST, DIPK1A, EIF3CL, EMC1, EMC2, EMC3, EMC4, EMC6, EMC7, ERVV-2, HSPA13, LEPROT, LMAN2L, LYSMD3, MAGT1, METTL22, MIP, MMGT1, MPDZ, NRSN1, OST4, OSTC, RAB5A, RPN1, RPN2, SAMD8, SEC61A1, SKIC3, SRPK3, SSR1, SSR2, SSR3, STT3A, STT3B, SVEP1, TBC1D9, TMEM258, TSEN15, TTC7A, UBE2J1, VAX1, ZNF704

Column: NIHMS1527720-supplement-Sup_Table_6.xlsx-DENV-2_vs_pan-DENV_Screens-Common_hits_found_in_both_Pan-DENV_serotypes_and_DENV-2_screens
Caption: (FLR). The screen results were consistent and reproducible across DENV serotypes and ZIKV strains (**Supplementary Table 6**)
Genes (21): ASCC2, ASCC3, EMC1, EMC2, EMC3, EMC4, EMC6, EMC7, HSPA13, MAGT1, MMGT1, OST4, OSTC, RAB5A, RPN2, SSR1, SSR2, SSR3, STT3A, STT3B, UBE2J1

Column: NIHMS1527720-supplement-Sup_Table_6.xlsx-DENV-2_vs_pan-DENV_Screens-Found_in_pan-DENV_serotypes_sceens_only_this_study
Caption: (FLR). The screen results were consistent and reproducible across DENV serotypes and ZIKV strains (**Supplementary Table 6**)
Genes (29): APOB, B4GALT1, C12orf56, CACNA1G, CPA6, DERL2, EMC8, GIPC3, HDLBP, HM13, KAT6B, KLRC4, LPIN2, MINDY3, PRKCSH, PRKRA, PROSER1, RAB38, RRBP1, SND1, SPCS2, SPCS3, SSR4, TAX1BP3, TIRAP, TMEM41B, TRAM1, TSLIG3A, TXNDC5

Column: NIHMS1527720-supplement-Sup_Table_6.xlsx-Pan-DENV_vs_ZIKV_screens-Common_hits_found_in_both_Pan-DENV_serotypes_and_ZIKV_merged_screens
Caption: (FLR). The screen results were consistent and reproducible across DENV serotypes and ZIKV strains (**Supplementary Table 6**)
Genes (14): ASCC2, ASCC3, EMC1, EMC2, EMC3, EMC4, EMC6, EMC8, MMGT1, OSTC, SSR2, SSR3, STT3A, TMEM41B

Column: NIHMS1527720-supplement-Sup_Table_6.xlsx-Pan-DENV_vs_ZIKV_screens-Found_in_pan-DENV_serotypes_sceens_only_this_study
Caption: (FLR). The screen results were consistent and reproducible across DENV serotypes and ZIKV strains (**Supplementary Table 6**)
Genes (36): APOB, B4GALT1, C12orf56, CACNA1G, CPA6, DERL2, EMC7, GIPC3, HDLBP, HM13, HSPA13, KAT6B, KLRC4, LPIN2, MAGT1, MINDY3, OST4, PRKCSH, PRKRA, PROSER1, RAB38, RAB5A, RPN2, RRBP1, SND1, SPCS2, SPCS3, SSR1, SSR4, STT3B, TAX1BP3, TIRAP, TRAM1, TSLIG3A, TXNDC5, UBE2J1

Column: NIHMS1527720-supplement-Sup_Table_6.xlsx-Pan-DENV_vs_ZIKV_screens-Found_in_ZIKV_merged_sceens_only_this_study
Caption: (FLR). The screen results were consistent and reproducible across DENV serotypes and ZIKV strains (**Supplementary Table 6**)
Genes (34): ARID1A, ATP2C1, B3GALT6, B3GAT3, B4GALT7, CCDC142, COG1, COG2, COG3, COG4, COG8, DNAJC14, DPH6, DPM3, EXT1, EXT2, EXTL3, JUNB, LRRC8B, MKX, MPDU1, OMG, RPS25, SH3BP2, SLC35B2, SPCS1, TIGD5, TPT1, TTC4, UXS1, VMP1, XYLT2, YDJC, ZNF263

Column: NIHMS1527720-supplement-Sup_Table_10.xlsx-Sheet1-Supplementary_Table_10_-_Intersection_ChIRP-MS_and_published_work
Caption: found 12 and 93 host RBPs, respectively, which partially overlaps with our ChIRP-MS data (**Supplementary Table 10**)
Genes (463): A1CF, AARS1, ABCE1, ABCF1, ACAT2, ACIN1, ACLY, ACSL3, ACSL4, ADAR, AGL, AGO2, AHCY, AHNAK, AKAP8, AKAP8L, ALYREF, ANXA4, ANXA6, API5, APOB, AQR, ARHGAP5, ASCC3, ATIC, ATP1A1, ATP2A2, ATXN2, ATXN2L, BCLAF1, CAND1, CANX, CAPRIN1, CCAR1, CCAR2, CCT7, CDC5L, CDK1, CELF1, CHD4, CHTOP, CKAP4, CKAP5, CLIC1, CNOT1, COPA, COPB1, COPB2, COPG1, CPNE1, CPSF1, CPSF2, CPSF6, CPSF7, CSDE1, CSE1L, CSTF3, CTPS1, CTTN, DAZAP1, DDOST, DDX1, DDX17, DDX19A, DDX20, DDX21, DDX23, DDX39B, DDX3X, DDX42, DDX46, DDX5, DDX6, DHCR24, DHCR7, DHX15, DHX29, DHX36, DHX57, DHX9, DIS3, DRG1, DYNC1H1, EDC4, EEF1A1, EEF1D, EEF1G, EEF2, EFTUD2, EIF2S1, EIF3A, EIF3B, EIF3C, EIF3CL, EIF3D, EIF3F, EIF3G, EIF3L, EIF4A1, EIF4A3, EIF4B, EIF4G1, EIF4G2, EIF4H, EIF5A, EIF5B, ELAVL1, EPRS1, ESYT1, ETF1, EWSR1, EZR, FADS2, FAM120A, FEN1, FIP1L1, FKBP11, FLNA, FMR1, FNDC3A, FNDC3B, FSCN1, FUBP1, FUBP3, FUS, FXR1, FXR2, G3BP1, G3BP2, GANAB, GCN1, GDI2, GEMIN5, GIGYF2, GPI, GSPT1, GSTP1, GTF2I, HACD3, HDGF, HDLBP, HELZ, HMGB1, HNRNPA0, HNRNPA1, HNRNPA2B1, HNRNPA3, HNRNPAB, HNRNPC, HNRNPD, HNRNPDL, HNRNPF, HNRNPH1, HNRNPH2, HNRNPH3, HNRNPK, HNRNPL, HNRNPM, HNRNPR, HNRNPU, HNRNPUL1, HNRNPUL2, HSPA1B, HSPA4, HSPA5, HSPH1, IDH1, IGF2BP1, IGF2BP2, IGF2BP3, ILF2, ILF3, IPO5, KHDRBS1, KHSRP, KIF1C, KIF5B, KPNA2, KPNB1, KRT6A, KTN1, LARP1, LARP4, LARP4B, LDHA, LIG3, LIN28B, LOC102724594, LRRC47, LRRC59, LSM12, LSM14A, LSM14B, LUC7L2, LUC7L3, MAGT1, MAP4, MATR3, MCM2, MCM3, MCM4, MCM5, MCM6, MCM7, MDN1, MKI67, MOV10, MSH6, MTREX, MTTP, MYH10, MYH9, NAP1L1, NCOA5, NME1-NME2, NONO, NPM1, NUCLEOLIN, NUDT21, NUFIP2, NXF1, OLA1, P4HB, PA2G4, PABPC1, PABPC4, PABPN1, PARP1, PBXIP1, PCBP2, PDCD6IP, PDIA3, PDIA4, PDIA6, PDLIM5, PEG10, PFN1, PGAM1, PGD, PNN, POLDIP3, POLR2A, POLR2B, POR, PPIA, PPIB, PPIL4, PPP1CA, PRDX6, PRKDC, PRMT1, PRPF19, PRPF40A, PRPF6, PRPF8, PRRC2A, PRRC2C, PSPC1, PTBP1, PTBP3, PUF60, PUM1, PUM2, PURA, PURB, QKI, RAB1A, RAB1B, RAB7A, RACK1, RALY, RAN, RANBP1, RAVER1, RBM10, RBM12, RBM12B, RBM14, RBM15, RBM25, RBM3, RBM39, RBM4, RBM47, RBM6, RBMS1, RBMX, RDX, RNMT, RPA1, RPL10, RPL10A, RPL13, RPL15, RPL19, RPL21, RPL23A, RPL24, RPL26, RPL27, RPL3, RPL4, RPL5, RPL6, RPL7, RPL7A, RPL8, RPN1, RPN2, RPS10, RPS13, RPS14, RPS16, RPS17, RPS18, RPS19, RPS2, RPS27A, RPS3, RPS3A, RPS4X, RPS6, RPS6KA3, RPS7, RPS8, RPS9, RPSA, RRBP1, RTCB, RTRAF, RUVBL2, S100A8, SAFB, SAFB2, SART1, SART3, SCFD1, SEC22B, SEC24C, SEC61A1, SEC61B, SEC63, SERBP1, SF1, SF3A1, SF3A3, SF3B1, SF3B2, SF3B3, SFPQ, SLC39A7, SLTM, SMARCA1, SMARCA5, SMC1A, SMC3, SMU1, SND1, SNRNP200, SNRNP70, SNRPA, SNRPD1, SNRPN, SON, SPATS2, SPATS2L, SRP68, SRP72, SRRM2, SRRT, SRSF1, SRSF10, SRSF2, SRSF3, SRSF6, SRSF7, SRSF9, SSB, SSR4, STAU1, STRAP, STRBP, STT3A, STT3B, SUGP2, SUPT16H, SUPT5H, SUPT6H, SURF4, SYMPK, SYNCRIP, TAF15, TARDBP, TCERG1, THRAP3, TIA1, TIAL1, TJP2, TKT, TLN1, TMEM214, TMPO, TMX2, TNPO1, TNPO2, TNPO3, TNRC6B, TOP1, TOP2A, TOP2B, TOP3B, TPR, TRA2A, TRA2B, TRAM1, TRIM25, TRIM28, TRIM56, TRIM71, TSLIG3A, TUBA1B, TUBB2A, TUBB4B, U2AF2, U2SURP, UBA1, UBAP2, UBAP2L, UBR4, UGGT1, UPF1, USP10, USP39, USP5, USP7, USP9X, VARS1, VCL, VCP, VIL1, WBP11, WDR1, WDR33, XPO1, XRCC5, XRCC6, XRN2, YBX1, YBX3, YLPM1, YTHDC1, YTHDC2, YTHDF2, YTHDF3, ZC3H11A, ZC3H14, ZC3H4, ZC3H7B, ZC3HAV1, ZCCHC3, ZFR, ZNF326, ZNF638

Column: NIHMS1527720-supplement-Sup_Table_10.xlsx-Sheet1-Unnamed_1
Caption: found 12 and 93 host RBPs, respectively, which partially overlaps with our ChIRP-MS data (**Supplementary Table 10**)
Genes (12): ACTA1, CNBP, CSDE1, EIF4B, HNRNPA2B1, HNRNPC, NUCLEOLIN, PABPC1, RBM3, SERBP1, SSBP1, YBX1

Column: NIHMS1527720-supplement-Sup_Table_10.xlsx-Sheet1-Unnamed_2
Caption: found 12 and 93 host RBPs, respectively, which partially overlaps with our ChIRP-MS data (**Supplementary Table 10**)
Genes (93): ATP1A1, ATP5F1B, BANF1, BCAS2, C1QBP, CALR, CANX, CASP14, CAT, CBX1, CBX3, CHERP, CLU, COPE, CTNNB1, CTSC, CTSZ, DHX9, DPP4, EEF1D, EFTUD2, EIF3I, EIF4A3, EIF6, ERH, FIP1L1, FUBP1, GGCT, GRWD1, HAX1, HMCES, HNRNPF, HNRNPL, HNRNPM, HSP90AA1, HSP90AB1, HSP90B1, HSPA5, HSPA8, HSPB1, ILF2, ILF3, KHSRP, LAMC1, LMNA, LMNB2, MAGOH, MATR3, NAP1L1, NONO, NPM1, PAF1, PCBP1, PCNA, POLR2C, POLR2H, PRPF19, PSMA5, PSMC4, PSMD2, PTBP1, PUF60, RAB1B, RBBP4, RBBP7, RNH1, RPS27A, SERPINB3, SF3B3, SF3B5, SFPQ, SLC1A5, SLC3A2, SNRPF, SSBP1, STRAP, TGM3, TOMM22, TUBA1B, TUBA1C, TUBB, TUBB2B, TUBB3, TUBB4B, TUBB6, TXN, WDR12, XTBD1, YWHAB, YWHAE, YWHAG, YWHAZ, ZCCHC8

Column: NIHMS1527720-supplement-Sup_Table_5.xlsx-ChIRP-MS_RV-Gene_Name
Caption: picornavirus family (rhinovirus, strain RV-B14). We recovered 350 host proteins associated with rhinovirus RNA (**Supplementary Table 5**)
Genes (1251): AAAS, AARS1, AARS2, ABCA4, ABCE1, ABCF1, ABCF2, ABHD10, ACAA2, ACACA, ACACB, ACADM, ACADVL, ACAT1, ACAT2, ACIN1, ACLY, ACO2, ACOT1, ACOT2, ACOT9, ACP1, ACSF2, ACTA1, ACTB, ACTBL2, ACTN1, ACTN4, ACTR2, ACTR3, ACTR3C, ADAR, ADSL, ADSS2, AGL, AGO2, AHCY, AHSA1, AK1, AK2, AK3, AKAP13, AKAP6, AKAP8, AKAP8L, AKR1A1, AKR1B1, ALB, ALDH18A1, ALDH9A1, ALDOA, ALDOC, ALYREF, ANP32B, ANP32E, ANXA1, ANXA11, ANXA2, ANXA4, ANXA5, ANXA6, ANXA7, AP1S2, AP3D1, APEX1, API5, APOBEC3B, APOBEC3D, AQR, ARF1, ARG1, ARHGAP22, ARHGDIA, ARHGEF17, ARHGEF2, ARPC1B, ARPC2, ARPC3, ASAP2, ASCC3, ASNS, ASPM, ASPRV1, ASS1, ATIC, ATP5F1A, ATP5F1B, ATP5F1C, ATP5F1D, ATP5IF1, ATP5PB, ATP5PO, ATPAF1, ATXN10, ATXN2L, AURKA, AZGP1, BASP1, BCCIP, BCL2L2, BCLAF1, BLM, BLMH, BLVRA, BOLA2, BROX, BTF3, BUB3, BUD23, BUD31, BYSL, BZW1, BZW2, C14orf180, C1QBP, C7orf33, C8orf33, CACYBP, CALML5, CAND1, CANX, CAPG, CAPRIN1, CAPZA2, CAPZB, CARS2, CASP14, CAT, CBR1, CBR3, CBX3, CC2D1A, CCAR1, CCAR2, CCDC124, CCDC86, CCT2, CCT3, CCT4, CCT5, CCT6A, CCT7, CCT8, CDC37, CDC40, CDC42, CDC5L, CDC73, CDH23, CDK1, CDK12, CDKN2AIP, CDSN, CELF1, CFL1, CGN, CHD1, CHERP, CHTOP, CIAPIN1, CIRBP, CKAP4, CKB, CLIC1, CLK3, CLPP, CLPX, CLTC, CLUH, CMBL, CMPK1, CNOT1, COASY, COL4A3, COL4A4, COL4A6, COPA, COPB2, COPG1, COPS4, COQ6, COX5A, COX5B, CPNE1, CPNE3, CPS1, CPSF1, CPSF6, CPSF7, CREBBP, CROCC, CRYZ, CS, CSDE1, CSE1L, CSF2RB, CSRP1, CST6, CSTA, CSTF1, CSTF2, CSTF3, CTNNA1, CTNNBL1, CTSD, CUL3, CUL4B, CWC22, CYCS, CYP26B1, DAAM1, DAP3, DAZAP1, DBI, DBR1, DCD, DDB1, DDX1, DDX17, DDX19B, DDX20, DDX21, DDX23, DDX28, DDX39A, DDX39B, DDX3X, DDX42, DDX46, DDX49, DDX5, DDX50, DDX51, DDX6, DECR1, DEK, DHFR, DHRS4, DHX15, DHX16, DHX29, DHX30, DHX36, DHX38, DHX57, DHX8, DHX9, DIS3, DLD, DMAP1, DMD, DMKN, DNAH2, DNAJA1, DNAJA3, DNAJB1, DNAJB6, DNAJC7, DNAJC8, DNMT1, DOCK7, DRG1, DSC1, DSC3, DSG1, DSP, DST, DTYMK, DYNC2H1, ECH1, ECHS1, ECI1, ECPAS, EDC4, EEF1A1, EEF1B2, EEF1D, EEF1G, EEF2, EFTUD2, EIF1AX, EIF2A, EIF2B5, EIF2S1, EIF2S3, EIF3A, EIF3B, EIF3C, EIF3D, EIF3E, EIF3F, EIF3G, EIF3H, EIF3I, EIF3K, EIF3L, EIF3M, EIF4A1, EIF4A2, EIF4A3, EIF4B, EIF4G1, EIF4G2, EIF4H, EIF5A, EIF5B, EIF6, ELAC2, ELAVL1, ELAVL2, ELMOD1, ELOVL1, EMG1, EML2, ENGASE, ENO1, EPPK1, EPRS1, ERH, ESD, ESRP1, ESRP2, ETF1, ETFA, ETFB, EWSR1, EZR, FABP5, FAM120A, FAM120C, FAM180A, FAM50A, FANCI, FARSA, FASN, FASTKD4, FASTKD5, FAU, FBL, FDPS, FDXR, FEN1, FH, FIP1L1, FKBP1A, FKBP4, FLG, FLG2, FLII, FLNA, FLNB, FLNC, FLYWCH2, FMR1, FSCN1, FSIP2, FTH1, FUBP1, FUBP3, FUS, FXR1, G3BP1, G3BP2, G6PD, GADD45GIP1, GAL3ST4, GALK1, GAPDH, GARIN5A, GART, GBA1, GBE1, GCLM, GCN1, GDI2, GEMIN4, GFM1, GFM2, GGCT, GIGYF2, GIT2, GLRX3, GLUD1, GLUL, GMPS, GNL1, GOLIM4, GOT2, GPI, GPKOW, GRB2, GRM3, GRPEL1, GRSF1, GSDMA, GSN, GSPT1, GSR, GSTK1, GSTM3, GSTO1, GTF2B, GTF2F2, GTF2I, GTPBP4, GYS1, H1-2, H2AC18, H2AC6, H2AX, H2AZ1, H2BC1, H2BC21, H2BC5, H3-7, H4C1, HACD3, HADH, HADHA, HARS2, HAT1, HDGF, HDHD5, HDLBP, HELLS, HERC1, HIBADH, HINT2, HLA-A, HLTF, HMGB1, HMGB2, HNRNPA0, HNRNPA1, HNRNPA2B1, HNRNPA3, HNRNPAB, HNRNPC, HNRNPCL4, HNRNPD, HNRNPDL, HNRNPF, HNRNPH1, HNRNPH2, HNRNPH3, HNRNPK, HNRNPL, HNRNPLL, HNRNPM, HNRNPR, HNRNPU, HNRNPUL1, HNRNPUL2, HPD, HPDL, HRNR, HS3ST3B1, HSD17B10, HSDL2, HSF5, HSP90AA1, HSP90AB1, HSP90B1, HSPA1A, HSPA4, HSPA4L, HSPA5, HSPA6, HSPA8, HSPA9, HSPB1, HSPBP1, HSPD1, HSPE1, HSPH1, IARS2, IDE, IDH1, IDH2, IDH3A, IGF2BP1, IGF2BP2, IGF2BP3, IK, IL1RN, IL22, ILF2, ILF3, IMPA2, IPO11, IPO5, IPO7, IQGAP1, IRF2BP2, ITGB4, IVD, JPH1, JUP, KATNAL2, KDM3B, KHDRBS1, KHSRP, KIAA1143, KIAA1549, KIF13B, KIF1A, KIF2A, KIF4A, KIF5B, KPNA1, KPNA2, KPNA4, KPNA6, KPNB1, KPRP, KRT1, KRT10, KRT14, KRT16, KRT17, KRT18, KRT19, KRT2, KRT23, KRT24, KRT27, KRT28, KRT3, KRT4, KRT5, KRT6A, KRT6B, KRT6C, KRT7, KRT71, KRT72, KRT73, KRT74, KRT77, KRT78, KRT79, KRT8, KRT80, KRT9, KTN1, KYNU, L2HGDH, LAMA5, LANCL1, LARP1, LARP4, LARP4B, LARS1, LASP1, LDHA, LDHB, LETM1, LGALS3, LGALS7, LMNA, LOC102724594, LONP1, LRPPRC, LRRC40, LRRC47, LRRC59, LSM12, LUC7L, LUC7L2, LUC7L3, LUM, LYPLA1, LYRM7, LYZ, MACROD1, MAGOHB, MAP2K2, MAP3K10, MAP4, MAP7, MAPRE1, MAT2A, MAT2B, MATR3, MBNL1, MCAT, MCCC1, MCCC2, MCM2, MCM3, MCM4, MCM5, MCM6, MCM7, MCTP1, MDH1, MDH2, MDN1, MEN1, METAP2, MFAP1, MIB1, MID1IP1, MIF, MIPEP, MKI67, MLF2, MOV10, MRPL11, MRPL12, MRPL13, MRPL15, MRPL17, MRPL19, MRPL2, MRPL22, MRPL23, MRPL24, MRPL28, MRPL3, MRPL37, MRPL38, MRPL39, MRPL4, MRPL40, MRPL43, MRPL45, MRPL46, MRPL48, MRPL58, MRPS18A, MRPS23, MRPS27, MRPS28, MRPS30, MRPS31, MRPS35, MRPS5, MRPS9, MSH2, MSH6, MSI2, MSN, MT-ND1, MTA2, MTDH, MTHFD1, MTHFD1L, MTHFD2, MTMR11, MTREX, MTSS2, MUCL1, MUSK, MYB, MYEF2, MYH1, MYH14, MYH2, MYH9, MYL6, MYO1E, MYO5A, NAA15, NACA, NAMPT, NANS, NAP1L1, NAP1L4, NASP, NBPF20, NCAM2, NCBP1, NCBP2, NCBP3, NCOA5, NDUFA5, NDUFA6, NDUFS1, NDUFS3, NEB, NFIB, NFS1, NIFK, NKPD1, NKRF, NLE1, NME2, NMT1, NONO, NOP2, NOP58, NPEPPS, NPLOC4, NPM1, NSUN2, NSUN5, NUBP2, NUCLEOLIN, NUDT21, NUFIP2, NUP107, NUP155, NXF1, OGFOD1, OLA1, OTUB1, OXCT1, PA2G4, PABPC1, PABPC4, PADI3, PAICS, PAPSS2, PARP1, PBK, PC, PCBP1, PCBP2, PCCA, PCCB, PCDHB4, PCK2, PCNA, PDAP1, PDCD4, PDCD6, PDHA1, PDHB, PDLIM1, PDS5A, PDXK, PEBP1, PEG10, PES1, PFKP, PFN1, PGAM1, PGAM5, PGD, PGK1, PGM1, PHB1, PHGDH, PIK3R4, PIN1, PIP, PIR, PITPNB, PKDCC, PKM, PKP1, PLCH2, PLEC, PLS3, PLXNB3, PMPCA, PMPCB, PNN, PNPT1, POF1B, POLA1, POLD1, POLD2, POLDIP2, POLDIP3, POLR1C, POLR2A, POLRMT, POP1, PPA1, PPHLN1, PPIA, PPIB, PPIF, PPIL1, PPM1H, PPP1CA, PPP1CB, PPP1CC, PPP1R8, PPP2R1A, PQBP1, PRB3, PRDX1, PRDX2, PRDX3, PRDX5, PRDX6, PRKAG2, PRKDC, PRMT1, PRP4K, PRPF19, PRPF31, PRPF38A, PRPF4, PRPF40A, PRPF6, PRPF8, PRRC2A, PRRC2C, PRSS1, PRSS3, PSKH1, PSMA1, PSMA4, PSMA6, PSMD2, PSMD5, PSME3, PSPC1, PTBP1, PTBP2, PTBP3, PTCD1, PTCD3, PTPRD, PTRH1, PUF60, PUM1, PURA, PURB, PUS7, PYCR1, PYCR2, PYGB, QKI, QSOX2, RAB10, RAB33B, RAB5C, RAB6B, RACK1, RAD23A, RAD23B, RALY, RAN, RANBP1, RAP1B, RARRES2, RAVER1, RAVER2, RBBP4, RBBP7, RBFOX2, RBM10, RBM12, RBM12B, RBM14, RBM15, RBM15B, RBM22, RBM25, RBM26, RBM27, RBM3, RBM39, RBM4, RBM42, RBM45, RBM47, RBM6, RBM8A, RBMS1, RBMS2, RBMX, RBMXL1, RCC1, RCC2, RECQL, RIMBP3C, RNF20, RNF214, RNF40, RNH1, RNMT, RNPEP, RNPS1, RO60, RPA1, RPA3, RPL10, RPL10A, RPL11, RPL12, RPL13, RPL13A, RPL14, RPL15, RPL17, RPL18, RPL19, RPL21, RPL22, RPL23, RPL23A, RPL24, RPL26, RPL27, RPL27A, RPL29, RPL3, RPL30, RPL31, RPL34, RPL35, RPL36A, RPL36AL, RPL38, RPL4, RPL5, RPL6, RPL7, RPL7A, RPL8, RPL9, RPLP1, RPP25, RPS10, RPS11, RPS12, RPS13, RPS14, RPS15, RPS15A, RPS16, RPS17, RPS18, RPS19, RPS2, RPS20, RPS21, RPS23, RPS24, RPS25, RPS26, RPS27, RPS27A, RPS29, RPS3, RPS3A, RPS4X, RPS5, RPS6, RPS7, RPS8, RPS9, RPSA, RPUSD2, RRBP1, RRM1, RTCB, RTRAF, RUVBL1, RUVBL2, S100A4, S100A8, S100A9, S100P, SACK1H, SAE1, SAFB, SAFB2, SAMD9, SAP18, SARNP, SART1, SART3, SBSN, SCAF11, SCARF2, SCGB1D2, SCO1, SDHA, SDHB, SEC22B, SEPTIN10, SEPTIN6, SEPTIN7, SEPTIN8, SEPTIN9, SERBP1, SERPINA12, SERPINB1, SERPINB12, SERPINB3, SERPINB6, SERPINH1, SET, SF1, SF3A1, SF3A2, SF3A3, SF3B1, SF3B2, SF3B3, SF3B4, SFN, SFPQ, SH2D3C, SHMT1, SHMT2, SHOX2, SHROOM3, SKIC8, SKIL, SLC1A6, SLC22A3, SLC25A16, SLC25A3, SLC25A44, SLC25A5, SLC25A6, SLC27A1, SLC3A2, SLIRP, SLTM, SMARCA5, SMC1A, SMC2, SMC4, SMIM29, SMN1, SMNDC1, SMU1, SMYD1, SND1, SNRNP200, SNRNP40, SNRNP70, SNRPA, SNRPA1, SNRPC, SNRPD1, SNRPD2, SNRPD3, SNRPE, SNRPF, SNRPN, SNU13, SNW1, SOAT1, SON, SORD, SPANXN5, SPATS2L, SPR, SRP14, SRP9, SRPK1, SRRM1, SRRM2, SRRT, SRSF1, SRSF10, SRSF11, SRSF2, SRSF3, SRSF4, SRSF5, SRSF6, SRSF7, SRSF9, SSB, SSBP1, SSRP1, ST13, STAG1, STATH, STAU2, STIP1, STMN2, STRAP, STRBP, STX18, STXBP1, SUB1, SUCLA2, SUCLG1, SUCLG2, SUGP2, SUMO2, SUMO3, SUPT16H, SUPT5H, SUPT6H, SYMPK, SYNCRIP, SYNE2, SYT7, TADA2B, TAF15, TAGLN2, TALDO1, TARDBP, TARS1, TARS2, TASOR, TBCB, TCERG1, TCP1, TDRD3, TDRD7, TERF2, TES, TFAM, TFRC, TGM1, TGM3, THOP1, THRAP3, TIA1, TIAL1, TIMM44, TIPARP, TKT, TLN1, TLR10, TMPO, TNPO1, TNPO3, TNS3, TOE1, TOMM20, TOMM34, TOMM40L, TONSL, TOP1, TOP2A, TOP3B, TPI1, TPM2, TPM3, TPR, TPX2, TRA2A, TRA2B, TRAP1, TRIM16, TRIM25, TRIM28, TRIP11, TRIP13, TRMT1, TRMT11, TRMT112, TRO, TSFM, TSLIG3A, TSLIG3B, TSN, TSNAX, TSR1, TST, TTN, TUBA1A, TUBA1B, TUBA4A, TUBB, TUBB2A, TUBB3, TUBB4B, TUBB6, TUFM, TWF1, TXN, TXN2, TXNDC17, TXNL1, TXNRD1, U2AF2, U2SURP, UAP1, UBA1, UBA2, UBA52, UBAP2, UBAP2L, UBE2L3, UBE2M, UBE2NL, UBE2V1, UBE2V2, UBXN1, UFD1, UGDH, UHRF1, UNC45A, UPF1, UQCRC1, USP10, USP14, USP39, USP4, USP5, USP7, USP9X, VARS1, VCL, VCP, VDAC1, VDAC2, VIM, VPS13D, VPS35, WARS2, WBP11, WDR1, WDR33, WDR59, XPNPEP3, XPO1, XPO5, XRCC1, XRCC5, XRCC6, XRN2, YARS1, YARS2, YBX1, YBX3, YLPM1, YTHDC1, YTHDC2, YTHDF2, YTHDF3, YWHAB, YWHAE, YWHAG, YWHAH, YWHAQ, YWHAZ, ZC3H11A, ZC3H13, ZC3H14, ZC3H15, ZC3H18, ZC3H4, ZC3H7A, ZC3H7B, ZC3HAV1, ZFR, ZMAT2, ZNF207, ZNF326, ZNF346, ZNF512B, ZNF598, ZNF638, ZYX

Column: NIHMS1527720-supplement-Sup_Table_5.xlsx-High_Confidence_RV_Hits-Gene_Name; NIHMS1527720-supplement-Sup_Table_3.xlsx-ER-ChIRP_Overlap-RV_ChIRP_Hits
Caption: picornavirus family (rhinovirus, strain RV-B14). We recovered 350 host proteins associated with rhinovirus RNA (**Supplementary Table 5**)
Genes (332): ABCF1, ACIN1, ACLY, ACTN4, ADAR, AGL, AGO2, AHCY, AKAP8, ALB, ALYREF, ANXA1, ANXA7, APEX1, API5, APOBEC3B, ASPRV1, ATXN2L, BCLAF1, BLMH, BUB3, CACYBP, CAND1, CAPRIN1, CCAR1, CCAR2, CCT2, CDC5L, CDK1, CDKN2AIP, CELF1, CHERP, CHTOP, CIRBP, CLIC1, CLUH, CPSF1, CPSF6, CPSF7, CSDE1, CSE1L, CST6, CTSD, CYP26B1, DAZAP1, DDX1, DDX17, DDX21, DDX23, DDX39B, DDX3X, DDX42, DDX46, DDX5, DDX6, DHX15, DHX16, DHX30, DHX36, DHX9, DMKN, DNMT1, DSC1, DYNC2H1, EEF1A1, EFTUD2, EIF2S3, EIF3A, EIF3B, EIF3C, EIF3D, EIF3L, EIF4A1, EIF4A3, EIF4B, EIF4G1, EIF4H, ELAVL1, ELOVL1, ENO1, EPPK1, EPRS1, ERH, ESRP2, ETF1, EWSR1, EZR, FABP5, FAM120A, FBL, FEN1, FLG, FLNA, FSCN1, FUBP1, FUBP3, FUS, FXR1, G3BP1, G3BP2, GAPDH, GCN1, GDI2, GLUL, GMPS, GPI, GSPT1, H2AX, H2BC5, H4C1, HDGF, HDLBP, HMGB1, HNRNPA0, HNRNPA1, HNRNPA2B1, HNRNPA3, HNRNPAB, HNRNPC, HNRNPD, HNRNPDL, HNRNPF, HNRNPH1, HNRNPH2, HNRNPH3, HNRNPK, HNRNPL, HNRNPLL, HNRNPM, HNRNPR, HNRNPU, HNRNPUL1, HNRNPUL2, HPD, HSPA1A, HSPA4, HSPA5, HSPB1, IDE, IGF2BP1, IGF2BP3, ILF2, ILF3, IQGAP1, KHDRBS1, KHSRP, KRT4, LARP1, LARP4, LGALS3, LGALS7, LMNA, LOC102724594, LUC7L2, LUC7L3, MAT2A, MATR3, MBNL1, MCM2, MCM3, MCM5, MCM6, MCM7, MOV10, MT-ND1, MTHFD1, MYH9, NCBP1, NCOA5, NEB, NONO, NPM1, NSUN2, NUCLEOLIN, NUDT21, NXF1, PA2G4, PABPC1, PABPC4, PAPSS2, PARP1, PCBP1, PDCD6, PGK1, PLEC, PNN, POLDIP3, PPP1CC, PRKDC, PRMT1, PRPF19, PRPF40A, PRPF6, PRPF8, PRRC2A, PSPC1, PTBP1, PUF60, PUM1, QKI, RACK1, RALY, RAVER1, RBBP4, RBBP7, RBM12, RBM12B, RBM14, RBM15, RBM25, RBM26, RBM3, RBM39, RBM4, RBM47, RBMX, RCC2, RECQL, RNMT, RPA1, RPL10, RPL13, RPL18, RPL21, RPL23A, RPL24, RPL29, RPL3, RPL34, RPL4, RPL5, RPL6, RPL7, RPL7A, RPL8, RPS10, RPS13, RPS18, RPS2, RPS23, RPS3, RPS3A, RPS4X, RPS6, RPS7, RPS8, RPS9, RTCB, S100A4, SAFB, SAFB2, SAP18, SBSN, SCAF11, SEPTIN6, SEPTIN7, SEPTIN9, SERBP1, SERPINB3, SF1, SF3A1, SF3B1, SF3B2, SF3B3, SFPQ, SLTM, SND1, SNRNP200, SNRNP70, SNRPA, SNRPA1, SNRPD1, SNRPN, SRRM2, SRRT, SRSF1, SRSF10, SRSF2, SRSF3, SRSF5, SRSF6, SRSF7, SRSF9, SSB, STATH, SUGP2, SUMO2, SUMO3, SUPT6H, SYNCRIP, TAF15, TARDBP, TCERG1, THRAP3, TIA1, TIAL1, TKT, TLN1, TNPO1, TPR, TRA2A, TRA2B, TRIM16, TRIM28, TRMT1, TUBB, TUBB4B, TXNRD1, U2AF2, U2SURP, UBA1, UBAP2L, UPF1, USP4, USP9X, VARS1, VCL, VCP, XPO1, XRCC5, XRCC6, XRN2, YBX1, YLPM1, YTHDF2, ZC3H11A, ZC3H14, ZC3H7A, ZC3HAV1, ZFR, ZNF326, ZNF638
